Gene lists read by software from the paper's tables and supplementary files (Rummagene). Names were converted to human gene symbols, whatever the organism studied; row order is not kept.

Genes (324): AAK1 ABCC5 ABI3BP ADAMTS13 AFF1 AIFM1 AK1 ANAPC13 ANKRD36B ANO2 ANO4 ANXA4 APCDD1L APIP APOL4 ARID5A ARMC3 ARRDC3 ASAP3 ATAD2B ATG4B ATP13A4 ATP6AP2 ATP9A BAG5 BAIAP2L2 BAK1 BCCIP BCL7B BOD1 BRF2 BTF3L4 C3AR1 CACNA2D4 CAMK1 CAP2 CCNC CCND2 CD82 CDC42BPA CDC42EP2 CDC42SE1 CDH15 CDH19 CDHR3 CEP41 CERS2 CFP CHLSN CHRNB2 CKS1B CLCC1 CLEC1A CLEC2B CLINT1 CNNM1 COL27A1 COL8A1 CPAMD8 CRIP2 CRPPA CTNNA3 CUL2 CXCR1 DAG1 DCAF6 DERL2 DHRS4L2 DNAH11 DNAH14 DNAH3 DNAH7 DNAJB9 DNAJC7 DOCK9 DYNLL2 ECSIT EIF1AX EIF2D ENPP3 ENTPD3 EPHA4 ERG EXOC5 EXPH5 EZH1 F13A1 FAM13B FAM149A FAM184B FAM89B FAT4 FGFR1 FGFR3 FHAD1 FLNC FMR1 FOXO4 FRAS1 FSD1L GABBR1 GALNT13 GARIN1A GFPT1 GLI2 GLRX3 GOSR1 GRIN2A GTF3A HAUS4 HBG1 HLA-DPB1 HMGA1 HOOK3 HPS4 HSPA1B ICA1L ICAM2 IFT122 IGFN1 IGIP IKZF4 ITIH4 JDP2 KCNE4 KCNH1 KDM4C KLHDC1 KLHL12 LAMA5 LATS2 LGR4 LMBRD1 LOXL2 LPXN LRRC59 LRRN4 LRTM3 LSM14A LSM4 MAD2L1BP MAFB MAP1LC3C MAP4K2 MARK4 MAST3 MAU2 MDGA2 METTL21A MFAP3 MLH1 MMAB MRFAP1L1 MRPL20 MRPL24 MRPS12 MSRA MTDH MUC17 MYEOV MYH7 MYO15B MYO7A MYT1 NAA20 NAA38 NBN NDUFA2 NDUFAF3 NDUFC2 NEDD4L NEK10 NGFR NHERF1 NNAT NPHP4 NRBF2 OBSCN ODAD1 ODF2 OLR1 OXCT1 PABPC5 PARP10 PCDH12 PCDH17 PCGF2 PCSK1 PDP2 PEDS1 PEX2 PEX5L PHB2 PI4KB PIGS PIGV PIK3CD PLCG2 PLEKHH2 PLOD2 PLXDC1 PNLIP POFUT1 POFUT4 POLE4 POLR2J POLR2K POLR3GL PPM1M PPP1R26 PRDM10 PRDM11 PRELID1 PRKAA1 PSKH1 PSMD3 PTPRN2 PXMP4 RAB12 RARS1 RASGRF1 RASIP1 RASSF3 RASSF9 RBBP7 RBIS RBMX RELN RFX3 RIMKLB RNF207 RNF38 RPAIN RPS27L RYR1 SAA2 SAP18 SAP25 SBDS SCN3B SETD3 SGIP1 SIVA1 SLC1A7 SLC30A7 SLC40A1 SLC46A1 SLC9A7 SMAD5 SMARCD2 SMG6 SMYD4 SNAPIN SRBD1 SRCIN1 SRSF6 STC1 STX11 STXBP5 SULF1 SUMO3 SYVN1 TACC2 TADA3 TAF2 TAF4B TAF7 TATDN1 TCTN1 TCTN3 TEAD1 TEAD2 TEAD3 TEX12 TMC6 TMED4 TMEM50A TMEM54 TMX2 TNK2 TNKS TNPO2 TOR1A TRAF5 TRAK1 TRAPPC6B TSG101 TSLIG1 TSLIG3A TSPAN17 TSPYL4 TTF1 TYK2 TYROBP TYSND1 UBE2E1 UHMK1 URB2 UROS USP24 UTP18 VIT VPS13A VTI1A VWA3B WDR19 WIZ WSB2 WSCD1 XYLB YIPF6 YWHAH ZC3H12C ZFAND6 ZFPL1 ZFTA ZHX1 ZNF32 ZNF493 ZNF502 ZNF607 ZNF706 ZNF829 ZSCAN29
Column: 12884_2023_5693_MOESM1_ESM.xlsx-Supplementary_Table_S4-Supplementary_Table_S4_DEGs_between_patients_with_PCOS_and_normal_controls
Caption: the GEO database (https://www.ncbi.nlm.nih.gov/geo/). A description of all databases is presented in Supplementary Table **S1**  Additional file 1: Supplementary Tables

Genes (28): AAK1 ABI3BP AIFM1 APCDD1L BAK1 CDH15 CFP COL8A1 CRPPA CXCR1 DERL2 FAM149A GALNT13 JDP2 LPXN NHERF1 ODAD1 PCDH12 PLCG2 POFUT4 PSMD3 PTPRN2 STC1 TEAD3 TMEM54 TRAF5 TRAPPC6B VIT
Column: 12884_2023_5693_MOESM1_ESM.xlsx-Supplementary_Table_S8-Supplementary_Table_S8_Screening_of_PCOS_biomarkers
Caption: the GEO database (https://www.ncbi.nlm.nih.gov/geo/). A description of all databases is presented in Supplementary Table **S1**  Additional file 1: Supplementary Tables

Genes (54): AAK1 ABI3BP AIFM1 ANXA4 ASAP3 ATP9A BAK1 BCCIP C3AR1 CDC42SE1 CDH15 CDH19 CERS2 CFP CHLSN CRIP2 CRPPA CUL2 CXCR1 DYNLL2 ERG FAM149A GLI2 IGIP JDP2 KLHL12 LRRC59 LSM14A MRPL24 NBN NHERF1 NPHP4 ODAD1 PIK3CD PLCG2 POFUT4 POLE4 PSMD3 PTPRN2 RASSF9 RNF38 SAA2 SLC30A7 SMYD4 TADA3 TEAD3 TMEM54 TRAPPC6B TYROBP URB2 VIT WIZ WSCD1 ZNF32
Column: 12884_2023_5693_MOESM1_ESM.xlsx-Supplementary_Table_S8-Unnamed_1
Caption: the GEO database (https://www.ncbi.nlm.nih.gov/geo/). A description of all databases is presented in Supplementary Table **S1**  Additional file 1: Supplementary Tables

Genes (20): AAK1 ABI3BP AIFM1 BAK1 CDH15 CFP CRPPA CXCR1 FAM149A JDP2 NHERF1 ODAD1 PLCG2 POFUT4 PSMD3 PTPRN2 TEAD3 TMEM54 TRAPPC6B VIT
Column: 12884_2023_5693_MOESM1_ESM.xlsx-Supplementary_Table_S8-Unnamed_2
Caption: the GEO database (https://www.ncbi.nlm.nih.gov/geo/). A description of all databases is presented in Supplementary Table **S1**  Additional file 1: Supplementary Tables

Paper: PMC10207797
